Paper: PMC13658749
Source: Rummagene, which extracts columns of genes from supplementary tables. Genes are given as human symbols even where the study used another organism, and not in the table's order.

Column: 43556_2026_577_MOESM2_ESM.docx-1-Gene
Genes (17): PPM1K, LAP3, PLSCR1, HELZ2, IFIH1, DHX58, TRIM25, GBP3, IFI44, SMDT1, PNPT1, DDX60L, PARP12, STAT1, ETV7, SHFL, HERC6

Column: 43556_2026_577_MOESM2_ESM.docx-4-Gene
Genes (10): LY6E, TAP1, AKAP9, MAP2, PARP12, HERC6, IFI44L, IFI44, OAS2, CX3CL1

Column: 43556_2026_577_MOESM2_ESM.docx-5-Gene
Genes (39): CD69, TRIM22, TRIM25, B2M, DDX60, TRIM14, TMEM140, HERC5, IFIT1, SP100, UBE2L6, BST2, DTX3L, PPM1K, SHFL, LAP3, APOL6, OAS3, STAT1, IRF7, RNF213, CEACAM1, IFIT2, EPSTI1, OASL, TAP2, IFITM1, XAF1, IFI16, PLSCR1, OAS1, IFIT3, TLR3, CASP1, ZCCHC2, TNFSF10, DHX58, PPP1R11, SAMD9

Column: 43556_2026_577_MOESM2_ESM.docx-6-Gene
Genes (31): GBP5, THEMIS2, USP18, RSAD2, MX1, MAP3K2, PARP9, IFI6, ZBP1, IFIH1, JAGN1, ETV7, IFI35, STAT2, DDX60L, SLC15A3, PNPT1, SOCS1, CMPK2, EIF2AK2, RIGI, ANGPTL1, ZNFX1, GNB4, GBP4, IFIT5, BATF2, SMDT1, TRIM69, IFI27, TNFSF13B

Column: 43556_2026_577_MOESM2_ESM.docx-7-Gene
Genes (16): SYNC, TMEM229B, PRSS1, PARP10, TTC21A, MANBA, SAMD9L, TRIM21, PARP14, MX2, SEC16B, NKRF, GBP3, SP110, HELZ2, LGALS9

Column: 43556_2026_577_MOESM2_ESM.docx-8-Gene
Genes (30): XRN1, NCBP2, ALYREF, NCBP1, ETF1, DCP2, GADD45B, GADD45A, PABPC1, SMG8, DHX34, MIF, SMG1, SMG6, GSPT1, ATF3, UPF1, HPRT1, SMG7, RNPS1, UPF3A, NLRP3, SMG5, SRRM1, DCP1A, IL1B, ZBP1, UPF2, SMG9, RBM8A
